Paper: PMC7097848
Source: Rummagene, which extracts columns of genes from supplementary tables. Genes are given as human symbols even where the study used another organism, and not in the table's order.

Column: mmc1.xlsx-Supplementary_Table_S3-Supplementary_Table_S3_Genes_differentially_expressed_in_GPP_whole-blood
Caption: Supplementary Table S1Clinical and demographic features of patients with GPPSupplementary Table S2. Frequency of immune populations derived by deconvolution of RNA sequencing profiles.Supplementary Table S3. Genes differentially expressed in GPP whole blood.Supplementary Table S4. Upstream regulator enrichment among genes over[HYPHEN]expressed in GPP whole blood.Supplementary Table S5. Genes differentially expressed in GPP neutrophils.Supplementary Table S6. Upstream regulator enrichment among genes over-expressed in GPP neutrophils
Genes (110): APOL1, APOL2, ASPRV1, ATOSB, B4GALT5, BCL3, BRI3, BTNL8, CARNS1, CCDC71L, CCR1, CD14, CD177, CEBPB, CEBPD, CEP19, CFP, CHMP5, CIMAP1B, CMTM7, CSRNP1, CTSB, CTSL, CYP27A1, DDX60L, DGAT1, DSC2, DUSP1, EEPD1, ERGIC1, F2RL1, FCAR, FCGR1A, FPR2, FUT7, GALNT3, GBP5, GLIPR2, GRINA, HIP1, HSD17B11, IFI6, IFIT2, IFIT3, IFITM3, IL10RB, IL13RA1, IL1R1, IL1R2, IRF1, KLHDC8B, KREMEN1, LAT2, LST1, LY96, MACROH2A1, MMP9, MX2, MXD1, MYADM, NAMPT, NCF1, NELL2, NEU1, NFAM1, NFIL3, NINJ1, NMI, NOD2, OASL, PARP9, PILRA, PLAUR, PLEKHA1, PLSCR1, PSMB8, PSMB9, RAB20, RHBDD2, RNF130, SAT1, SCARF1, SCO2, SEC61B, SECTM1, SERPING1, SF3B5, SH2B2, SHISA5, SLC16A3, SMARCD3, SOCS3, SOWAHD, SRA1, STAB1, STX11, TAP1, TGFA, TMEM120A, TMEM140, TMEM164, TMPO, TNFAIP6, TREM1, TSC22D3, TXN, VNN2, WAS, WHR1, ZNF467

Column: mmc1.xlsx-Supplementary_Table_S4-Supplementary_Table_S4_Upstream_regulator_enrichment_among_genes_over-expressed_in_GPP_whole-blood
Genes (111): ATF1, ATF4, ATF7, BCL3, BCL6, BRCA1, CCAR1, CDKN2A, CEBPA, CEBPB, CEBPD, CEBPE, CIITA, CITED1, CNOT7, CREB1, CREBBP, CREM, E2F1, EBF1, ECSIT, EPAS1, ERG, ETS1, ETV4, FLI1, FOS, FOSB, FOXO3, FOXO4, GATA3, GFI1, GLI2, GPS2, GTF3A, HBP1, HDAC10, HIF1A, HNF1A, HNF4A, HOXC8, ID2, ID3, IRF1, IRF2, IRF3, IRF4, IRF5, IRF6, IRF7, IRF8, IRF9, JUN, JUNB, JUND, KLF3, KLF4, KLF5, LMO1, MAF, MED14, MED6, MRTFA, MYC, NCOA2, NCOA3, NCOR1, NFATC2, NFKB1, NFKBIA, NKX2-3, NKX3-1, NLRC5, NOTCH1, NUPR1, PHB2, PML, PPARGC1A, RELA, SATB1, SMAD3, SMAD4, SMAD7, SMARCA4, SNW1, SP1, SPI1, SREBF1, STAT1, STAT2, STAT3, STAT4, STAT6, TAF12, TAF9, TCL1A, TFEB, TP53, TRIM24, TRIM25, TRIM32, TRIM66, TRPS1, VHL, YWHAB, ZBTB16, ZFP36, ZFPM1, ZNF350, ZNF366, ZXDC

Column: mmc1.xlsx-Supplementary_Table_S5-Supplementary_Table_S5_Genes_differentially_expressed_in_GPP_neutrophils
Genes (221): AANAT, ACOT9, AFF1, AGAP3, AGRN, AIM2, ANKRD22, ANXA2R, ANXA5, APOL6, ARHGAP24, ARK2N, ARLN, ASPHD2, ATF3, BATF2, BOD1, BST2, C2CD2L, C5, CACNA1A, CARD14, CARD16, CARS2, CASP1, CASP7, CCDC163, CD160, CD274, CD2AP, CD5, CEP104, CIMAP1B, CLEC2B, CLIC3, CMPK2, CMTR1, CNIH4, CNP, COPG2, CYP26B1, DAPP1, DDX28, DDX60, DHX58, DPYD, DRAP1, DRC8, DUSP3, EIF2AK2, EPAS1, EPB41L5, EPSTI1, ERLIN1, ESRP2, EXOC3L1, EXT1, FADS1, FADS2, FAM3B, FANCA, FANCL, FBXL16, FBXO6, FCGR1A, FGF13, FRMD3, FRMD4B, FSTL4, GADD45A, GBP1, GBP2, GBP5, GBP6, GCH1, GIMAP2, GIMAP4, GNPDA1, GPR160, GPR84, GRAMD1B, GSTK1, GSTM2, GSTM4, GYG1, HERC5, HERC6, HEXD, HSPG2, IFI16, IFI35, IFI44, IFI44L, IFI6, IFIT1, IFIT2, IFIT3, IFIT5, IL18R1, IRF7, ISG15, ISG20, JAG1, KCNH3, KIAA1958, KLF4, KLHDC7B, KPTN, LAMP3, LGALS3BP, LHFPL2, LILRA5, LRRC46, LY6E, LY96, MATCAP1, MDK, MFNG, MOV10, MSL3, MT2A, MX1, MYCL, MYOM2, NASP, NEK11, NFATC3, NLRC5, NOD1, NT5C3A, OAS1, OAS2, OAS3, OASL, OBSCN, OLAH, OTOF, P2RY10, P2RY14, PARP10, PARP12, PARP9, PCGF5, PDCD11, PDCD1LG2, PHACTR2, PHF11, PLAAT4, PLSCR1, PLVAP, PML, PNPT1, PPM1K, PSMB9, RAB12, RBM43, RHBDF2, RHPN2, RIGI, RMI2, RNF144A, RNF213, RSAD2, RSPH9, RTP4, SAMD9L, SAMHD1, SCO2, SEMA6C, SERPING1, SESTD1, SIAH2, SIGLEC1, SLBP, SNX20, SOCS1, SP140, SPATA13, SPATC1, SPATS2L, SPTSSA, SRBD1, SSBP3, SSPN, STAT1, STAT2, STN1, STOML1, STX11, SYNGAP1, SYNPO2, TAP1, TCAIM, TDRD7, TENT5C, TFEC, TIMM10, TIPARP, TLDC2, TMEM170B, TMEM62, TMSB10, TNFAIP6, TNFSF13B, TOR1B, TRIM22, TRIM38, TRIM69, TXN, TYMP, UBE2F, UBE2L6, USP18, VAMP5, VPS9D1, XAF1, ZAP70, ZBP1, ZC3HAV1, ZCCHC2, ZNF496

Column: mmc1.xlsx-Supplementary_Table_S6-Supplementary_Table_S6_Upstream_regulator_enrichment_among_genes_over-expressed_in_GPP_neutrophils
Genes (56): ATF3, ATF4, BCOR, BRCA1, CEBPA, CNOT7, CREBBP, ELOA, EP300, EZH2, IFI16, IKZF1, IKZF3, IRF1, IRF2, IRF3, IRF4, IRF5, IRF7, IRF8, IRF9, KLF2, KLF3, MED6, MSC, MYC, NCOA2, NFATC2, NKX2-3, NLRC5, NUPR1, PHB2, POU2AF1, POU2F1, PRDM1, RELA, SATB1, SMARCA4, SMARCB1, SPI1, STAT1, STAT2, STAT3, STAT4, STAT6, TCF3, TCF4, TFAP2B, TFAP2D, TP53, TP73, TRIM24, TRIM32, TRIM66, VSX2, ZFP91
